Paper: PMC9940314 (part 1 of 2)
Gene lists read by software from the paper's tables and supplementary files (Rummagene). Names were converted to human gene symbols, whatever the organism studied; row order is not kept.

Column: Table_2.xlsx-Epithelial_cells-gene
Caption: cells following canonical cell markers (19) ( Figures 2B–D ; Supplementary Figure 1C ; **Supplementary Table S2**)  Click here for additional data file
Genes (423): ACTG1, ADI1, ADIRF, AGR2, AKR1C2, AKR1C3, ANXA1, ANXA11, ANXA2, AQP3, ARF4, ASAH1, ATF3, ATP1B1, ATP5F1A, ATP5F1B, ATP5F1C, ATP5F1E, ATP5IF1, ATP5MC1, ATP5MC2, ATP5MC3, ATP5ME, ATP5MF, ATP5MG, ATP5MK, ATP5PB, ATP5PD, ATP5PO, ATP6V0E1, BAG1, BBLN, BCAP31, BEX3, BLOC1S1, BRI3, BTF3, C19orf33, C19orf53, CAPG, CAPS, CCT8, CD151, CD46, CD63, CD81, CD9, CDC42EP5, CEBPB, CHCHD10, CHCHD2, CHMP2A, CKB, CLDN4, CLTA, CLU, CNPY2, COMT, COPS9, COX4I1, COX5A, COX5B, COX6A1, COX6B1, COX6C, COX7A2, COX7A2L, COX7B, COX7C, COX8A, COXFA4, CST3, CSTB, CTSD, CTSH, CUTA, CYB5A, CYSTM1, DBI, DDT, DHRS2, DNAJA1, DSTN, DUSP2, DYNLL1, DYNLRB1, DYNLT1, ECHS1, EEF1A1, EGR1, EIF2S2, EIF3F, EIF3M, EIF4A1, EIF4A3, EIF5A, ELF3, ELOB, EMP2, ENO1, ENSA, ERH, ERP29, EZR, FABP4, FABP5, FAM162A, FBP1, FIS1, FKBP1A, FOS, FOXQ1, FTH1, FXYD3, GABARAPL2, GADD45A, GADD45B, GADD45G, GAPDH, GDF15, GHITM, GLUL, GNG5, GPX2, GPX4, GSTP1, H2AJ, H3-3A, HEBP2, HES1, HEXIM1, HIGD2A, HINT1, HMGN1, HMGN3, HNRNPA1, HNRNPAB, HNRNPF, HNRNPM, HPGD, HSBP1, HSP90AB1, HSPB1, HSPD1, HSPE1, ID1, ID3, ID4, IER2, IER3, IGFBP2, ITM2B, JTB, JUNB, KLF5, KRT10, KRT13, KRT17, KRT18, KRT19, KRT7, KRT8, KRTCAP2, LAMTOR1, LAMTOR4, LAPTM4A, LCN2, LDHB, LGALS3, LIMA1, LMNA, LSM3, LSM7, MAOA, MAP1LC3B, MARCKS, MDH2, MGST1, MGST2, MGST3, MIF, MPC2, MPZL2, MRPL33, MRPL41, MRPS21, MRPS34, MYL12B, MZT2B, NAA38, NACA, NDUFA1, NDUFA11, NDUFA13, NDUFA2, NDUFA3, NDUFAB1, NDUFB2, NDUFB3, NDUFB4, NDUFB8, NDUFB9, NDUFC1, NDUFS5, NEDD8, NFE2L2, NFKBIA, NFKBIZ, NOP10, NOP53, NPM1, NR4A1, NSA2, OCIAD1, OST4, P4HB, PABPC1, PARK7, PCBD1, PDLIM1, PEBP1, PERP, PET100, PHB2, PHLDA2, PIGR, PKM, PMAIP1, POLR2J, POLR2L, POMP, PPA1, PPDPF, PPIA, PPP1R14B, PPP1R15A, PRDX1, PRDX2, PRDX5, PRELID1, PSCA, PSMA4, PSMB1, PSMB3, PSMB6, PSMC5, PSME1, PTGES3, PTGR1, PTMS, RAB11A, RAB13, RAB25, RAB2A, RAC1, RACK1, RAN, RBIS, RBX1, REEP5, RHOB, RNF7, ROMO1, RPL10A, RPL11, RPL12, RPL13, RPL13A, RPL14, RPL15, RPL17, RPL18, RPL19, RPL21, RPL22, RPL23, RPL23A, RPL24, RPL26, RPL27A, RPL28, RPL29, RPL3, RPL30, RPL31, RPL32, RPL34, RPL35, RPL35A, RPL36, RPL36A, RPL37, RPL37A, RPL39, RPL4, RPL41, RPL5, RPL6, RPL7, RPL7A, RPL8, RPL9, RPLP0, RPLP1, RPS10, RPS11, RPS12, RPS13, RPS14, RPS15, RPS17, RPS18, RPS19BP1, RPS2, RPS20, RPS21, RPS24, RPS25, RPS26, RPS28, RPS3, RPS3A, RPS4X, RPS4Y1, RPS5, RPS6, RPS7, RPS9, RPSA, RTN4, RTRAF, S100A10, S100A11, S100A2, S100A6, S100P, SCP2, SDC1, SDC4, SEC11A, SELENOH, SELENOW, SEM1, SERF2, SERP1, SET, SFN, SH3YL1, SIVA1, SKP1, SLC25A3, SLC25A5, SLC25A6, SLIRP, SLPI, SMIM22, SMIM26, SNCG, SNRPD2, SNRPD3, SNRPE, SNRPN, SNU13, SNX3, SOX4, SPCS1, SPINK1, SPINT2, SRI, SRP14, SRP9, SRSF2, SRSF9, SSB, SSBP1, SSU72, SYPL1, TACSTD2, TMA7, TMBIM6, TMCO1, TMED10, TMEM123, TMEM205, TMEM219, TMEM230, TMEM258, TMEM59, TNFSF10, TOB1, TOMM20, TPI1, TPT1, TRAPPC1, TRMT112, TSC22D1, TSPAN1, TSPO, TSTD1, TUBB4B, TXN, TXNDC17, UBC, UBL5, UFC1, UQCR10, UQCR11, UQCRB, UQCRH, UQCRQ, UXT, VAMP8, VDAC1, VPS28, VPS29, VSIG2, WDR83OS, WFDC2, YBX1, YBX3, YWHAE, ZFP36, ZNHIT1

Column: Table_2.xlsx-Fibroblast-gene
Caption: cells following canonical cell markers (19) ( Figures 2B–D ; Supplementary Figure 1C ; **Supplementary Table S2**)  Click here for additional data file
Genes (400): A2M, ACTA2, ACTB, ACTG2, ACTN1, ACTN4, ADAMTS1, ADH5, AEBP1, AKAP12, ALDH2, ANXA5, ANXA6, ANXA7, AOPEP, AP2M1, APLP2, APP, ARL2, ARL3, ARLN, ARPC1A, ATOX1, ATP6AP2, ATRAID, BBX, BCAM, BDH2, BGN, BNIP3L, BRK1, BSG, BST2, C11orf58, C11orf96, C12orf57, C1R, C1S, CALD1, CALM2, CALM3, CALR, CAMTA1, CANX, CARHSP1, CAV1, CAV2, CAVIN1, CAVIN3, CBX6, CCDC80, CCN1, CCN2, CCNI, CD59, CD99, CDKN1A, CDKN1C, CEBPD, CFD, CFH, CHURC1, CIAO2B, CIRBP, CNBP, CNN1, CNN3, COL14A1, COL18A1, COL1A1, COL1A2, COL3A1, COL6A1, COL6A2, COL6A3, COPS6, COX14, COX7A1, CPE, CPNE3, CPQ, CRIM1, CRISPLD2, CRTAP, CRYAB, CSRP1, CSRP2, CTSB, CTSC, CTSL, CXCL12, CYB5R3, CYBRD1, DAD1, DCN, DCTN2, DCTN3, DDAH2, DEK, DKK3, DRAP1, DST, DUT, DYNC1I2, ECRG4, EDIL3, EDNRA, EHD2, EID1, EIF1AX, EIF1B, EIF3E, EIF4A2, EMC7, EMP3, ENAH, EPAS1, EPB41L2, EPHX1, EPS8, ESD, ETS2, F3, FBLN1, FCGRT, FERMT2, FGFR1, FHL1, FILIP1L, FLNA, FN1, FSTL1, FTL, FXYD1, GCSH, GINM1, GLG1, GNAS, GNG11, GPX3, GRHPR, GSN, GSTM3, H3-3B, H4C3, HCFC1R1, HMGB1, HMGN2, HNRNPH3, HP1BP3, HSD17B2, HSP90B1, HSPA1A, HSPA1B, HSPA5, HSPB6, HTRA1, ID2, IFI27L2, IFITM2, IFITM3, IGFBP4, IGFBP5, IGFBP6, IGFBP7, IL6ST, ILK, IRAG1, ISCU, ITGA8, ITGB1, ITIH5, JAG1, KANK2, KDELR1, KIF5B, KLF9, LAMB2, LAMTOR5, LBH, LDHA, LEPROT, LGALS1, LGALS3BP, LHFPL6, LIMS1, LITAF, LMAN1, LMO4, LMOD1, LPP, LRP1, LRPAP1, LTBP1, LTBP4, LUM, MAGED2, MAP1B, MAP3K20, MAP4, MAT2A, MCAM, MFAP4, MFGE8, MGLL, MGP, MICOS10, MMP2, MORF4L1, MPC1, MRFAP1, MRGPRF, MRPL18, MRPS6, MT1E, MT1M, MT1X, MT2A, MTDH, MTPN, MYADM, MYDGF, MYH11, MYH9, MYL6, MYL9, MYLK, NAP1L1, NBL1, NDFIP1, NDRG2, NDUFA5, NDUFAF3, NDUFB7, NDUFC2, NDUFS4, NEXN, NFIA, NFIB, NFIC, NME4, NOTCH3, NPC2, NPTN, NR2F1, NR2F2, NR3C1, NUCKS1, NUPR1, OLFML3, OSTC, PALLD, PBX1, PCBP2, PCOLCE, PCYOX1, PDGFRA, PDGFRB, PDIA3, PDK4, PDLIM2, PDLIM3, PGRMC1, PHPT1, PJA2, PKIG, PLAC9, PLAT, PLD3, PLEKHA5, PLPP1, PLPP3, PLS3, PMP22, PNISR, PNKD, POLR2F, POLR2I, PPIB, PPIC, PPIG, PPP1CB, PPP1R12A, PPP1R12B, PPP1R14A, PRDX3, PRDX6, PRKAR1A, PRNP, PSAP, PSMB11, PSMB5, PTEN, PTN, PTTG1IP, RAB34, RABAC1, RAMP1, RARRES2, RBP1, RBPJ, RBPMS, RCAN2, RCN1, RDX, RHOA, RHOC, RNASEH2C, RND3, RNF181, ROCK1, ROCK2, RRAD, RRAGA, RSL24D1, RTL8C, RWDD1, S100A13, SBDS, SCARB2, SCPEP1, SDC2, SEC31A, SEC62, SELENBP1, SELENOM, SELENOP, SEPTIN7, SERINC1, SERINC3, SERPINB6, SERPINF1, SERPING1, SERPINH1, SGCE, SH3BGRL, SLIT3, SOCS3, SOD1, SOD3, SON, SPARC, SPARCL1, SPRY1, SPTBN1, SQSTM1, SSPN, STAT3, STOM, SUMO2, SYNE1, SYNPO2, TACC1, TAGLN, TBX3, TCEAL4, TCEAL8, TCEAL9, TCF21, TCF4, TFPI, TGFB1I1, TGFBI, THBS1, TIMP1, TIMP2, TIMP3, TINAGL1, TLE4, TLN1, TMBIM4, TMEM14B, TMEM14C, TMEM176B, TMT1A, TNS1, TPM1, TPM2, TPM4, TTC3, TUBA1A, TUBA1B, TUBB, UBB, UTRN, VAMP2, VAMP5, VCL, VDAC2, VIM, VKORC1, WASF2, WSB1, YWHAQ, ZBTB20, ZC3H13, ZEB2, ZFHX3, ZFP36L1, ZFYVE21

Column: Table_2.xlsx-B_cells-gene
Caption: cells following canonical cell markers (19) ( Figures 2B–D ; Supplementary Figure 1C ; **Supplementary Table S2**)  Click here for additional data file
Genes (230): ACAP1, ADAM28, AKAP13, AKAP9, ANKRD11, ANKRD12, ANKRD28, ANKRD44, ARID5B, ASH1L, ATF4, ATF7IP, ATM, ATOSA, ATP2A3, ATP2B1, ATRX, BANK1, BASP1, BCL2, BCLAF1, BDP1, BIRC3, BOD1L1, BPTF, BTG1, BTN3A2, CCDC69, CCPG1, CD37, CD48, CD52, CD53, CD69, CD74, CD79A, CD79B, CD82, CDK5RAP3, CDV3, CENPC, CEP350, CFLAR, CHD2, CLPTM1L, COBLL1, CORO1A, COTL1, CPEB4, CPNE5, CREB3L2, CXCR4, CYBA, CYTIP, DAPP1, DDX17, DDX24, DDX3Y, DERL3, DGKD, DOCK8, DPP7, DUSP5, EAF2, EVI2B, FAM107B, FBXW7, FCRL5, FKBP11, FKBP2, FNBP1, FNBP4, FNDC3A, GLCCI1, GLS, GNG7, GOLGA4, GOLGB1, GPBP1, GPSM3, GRB2, GYPC, H2AC11, H2AC6, HCLS1, HERPUD1, HLA-DMA, HLA-DPA1, HLA-DPB1, HLA-DQA1, HLA-DQB1, HLA-DRA, HLA-DRB1, HLA-E, HM13, HNRNPUL1, HSH2D, ICAM3, IKZF1, IKZF3, IL10RA, IL16, IRF4, ISG20, ITGA4, ITSN2, JAK1, JCHAIN, JMJD1C, KLF2, KMT2A, KMT2C, KMT2E, LAPTM5, LILRB1, LIMD2, LSP1, LTB, MBD4, MBNL1, MDM4, MEF2A, MEF2C, MIA3, MIS18BP1, MPHOSPH8, MS4A1, MT-CO2, MT-CYB, MT-ND2, MT-ND3, MT-ND4L, MT-ND5, MT-ND6, MYCBP2, MZB1, N4BP2L2, NCF1, NCOA3, NGLY1, NKTR, NRDC, NSD1, NSD3, OGA, OGT, ORAI2, PABPC4, PARP1, PDE4B, PDIA4, PDK1, PHACTR1, PHF3, PHIP, POU2AF1, POU2F2, PPM1K, PRDM1, PRDM2, PRP4K, PRRC2C, PTPN1, PTPN6, PTPRC, RAB30, RAC2, RALGPS2, RBM6, REL, RESF1, RGS1, RNASET2, RNMT, RPN1, RRBP1, SCAF11, SDF2L1, SEC11C, SEC61A1, SEL1L, SEL1L3, SEPTIN6, SETX, SLAMF7, SLC38A1, SMAP2, SMCHD1, SMIM14, SNRNP70, SP100, SP110, SPATS2, SPCS3, SRRM2, SSR4, STK17A, STK17B, STK4, STRBP, TAF1D, TAPBP, TCF25, TENT5C, TMEM107, TMF1, TNFAIP8, TNFRSF13B, TNFRSF13C, TNRC6B, TRABD, TRAM1, TRIP11, TSC22D3, TTC31, TUT4, UBE2J1, UPF2, USP15, USP34, USP48, VPS13C, WIPF1, XBP1, XRN1, ZBTB38, ZNF292, ZNF638, ZNF791, ZRANB2

Column: Table_2.xlsx-T_cells-gene
Caption: cells following canonical cell markers (19) ( Figures 2B–D ; Supplementary Figure 1C ; **Supplementary Table S2**)  Click here for additional data file
Genes (449): AAK1, ABHD17A, ABRACL, ACIN1, ACTR2, ACTR3, ADAR, ADGRE5, AHNAK, AIP, AKNA, ALOX5AP, AMD1, ANP32E, APBB1IP, APOBEC3G, APOL6, ARAP2, ARF6, ARGLU1, ARHGAP15, ARHGAP30, ARHGAP45, ARHGAP9, ARHGDIA, ARHGDIB, ARHGEF1, ARID1B, ARID4B, ARL4C, ARL6IP5, ARPC1B, ARPC4, ARPC5, ARPC5L, ASH1L, ATF7IP, B2M, BAX, BAZ1A, BCL11B, BIN1, BIN2, BRD4, BUB3, C6orf62, C9orf78, CACYBP, CALM1, CAP1, CAPZA1, CAPZB, CARD16, CASP4, CASP8, CBX3, CCDC107, CCDC59, CCDC85B, CCL3L1, CCL4, CCL4L2, CCL5, CCND2, CCND3, CCNH, CCNI, CCNL1, CCSER2, CD2, CD247, CD3D, CD3E, CD3G, CD44, CD6, CD7, CD8A, CD8B, CD96, CDC42, CDC42SE1, CDC42SE2, CDK12, CDK13, CDKN1B, CEBPZ, CELF2, CEMIP2, CENPC, CFL1, CGGBP1, CHD3, CHMP4A, CHORDC1, CITED2, CKLF, CLDND1, CLEC12A, CLEC2B, CLEC2D, CLK1, CNBP, CNN2, CNOT6L, CORO1B, CRIP1, CSK, CST7, CTSW, CYFIP2, CYLD, CYRIB, DAZAP2, DDIT4, DDX18, DDX21, DDX3X, DDX46, DDX5, DDX6, DHRS7, DHX36, DIAPH1, DNAJB1, DNAJB14, DNAJC1, DOCK10, DOK2, DUSP1, DYNC1H1, EEF1D, EIF1, ELF1, EMB, EML4, EPB41, EPC1, ERICH1, ETS1, EVL, EWSR1, FAM133B, FAM89B, FERMT3, FGFR1OP2, FKBP5, FMNL1, FUS, FXYD5, FYB1, FYN, G3BP1, G3BP2, GBP5, GCC2, GGNBP2, GIMAP1, GIMAP4, GIMAP7, GLIPR1, GLS, GMFG, GNAI2, GNG2, GPR65, GPRIN3, GRK2, GSTK1, GTF3A, GZMA, GZMH, GZMK, GZMM, H1-10, H2AZ2, HCST, HELZ, HLA-A, HLA-B, HLA-C, HLA-F, HMGB2, HNRNPA2B1, HNRNPC, HNRNPDL, HNRNPH1, HNRNPU, HOPX, HSPA8, HSPH1, IDS, IFI16, IFITM1, IFNG, IK, IL2RB, IL2RG, IL32, IL7R, ILF3, INTS6, IQGAP1, IQGAP2, IRF1, IRF2BP2, IRF3, ISG15, ITGA1, ITGAL, ITGB2, ITM2A, JAML, JUN, JUND, KANSL1, KDM5A, KIF2A, KLF13, KLF6, KLRB1, LAT, LCK, LCP1, LCP2, LEPROTL1, LNPEP, LRRFIP1, LSM8, MACF1, MAF, MBP, MECP2, MED10, MIER1, MLLT6, MSN, MXD4, MYL12A, MZT2A, NABP1, NCOR1, NCOR2, NEU1, NHERF1, NIPBL, NKG7, NOP58, NR4A2, NUB1, NUCLEOLIN, NUFIP2, ODF2L, OFD1, ORMDL1, OSBPL8, OSTF1, OXNAD1, PAFAH1B1, PAG1, PAK2, PARP11, PARP8, PAXX, PBXIP1, PCM1, PCSK7, PDCD4, PDE4D, PDE7A, PFN1, PHF20, PIK3IP1, PIK3R1, PIP4K2A, PLAAT4, PNN, PNRC1, POLR3GL, PPHLN1, PPP1CA, PPP1R10, PPP1R18, PPP1R2, PPP2R5C, PRDM11, PREX1, PRF1, PRKACB, PRKCH, PRKDC, PRMT2, PRPF38B, PRPF40A, PRR13, PRRC2B, PSIP1, PSMB8, PSMB9, PSME2, PTBP3, PTGER4, PTMA, PTPN22, PTPN4, PTPN7, PYHIN1, RAB8B, RABGAP1L, RAD21, RAP1A, RAP1B, RASA2, RASAL3, RASGRP1, RASSF5, RBBP6, RBL2, RBM25, RBM3, RBM39, RCAN3, RFC1, RGCC, RGS10, RGS11, RHOF, RHOG, RHOH, RNF125, RNF19A, RNF213, RORA, RPL10, RPLP2, RPS15A, RPS19, RPS27, RPS29, RPS6KA3, RSBN1L, RSF1, RSRC2, RSRP1, RUNX3, S100A4, SAMD3, SAMD9, SAMSN1, SARAF, SEPTIN1, SEPTIN9, SETD2, SF1, SF3B1, SF3B2, SFPQ, SH2D1A, SH3BGRL3, SH3KBP1, SIGIRR, SKAP1, SLA, SLC2A3, SLC38A11, SLFN5, SLTM, SMARCA2, SMARCA5, SMC3, SMG1, SNRNP200, SNRPB, SNRPB2, SNX6, SOCS1, SPN, SPOCK2, SPTAN1, SRGN, SRP19, SRRM1, SRSF10, SRSF11, SRSF4, SRSF5, SRSF7, SS18L2, SSR2, STAG2, STAT4, STK10, SUB1, SUN2, SVIP, SYNE2, SYNRG, SYTL3, TAF7, TAOK3, TBC1D10C, TBCB, TC2N, TERF2IP, TGFB1, TGOLN2, THRAP3, THUMPD1, TIAL1, TLK1, TMEM50A, TMOD3, TMSB10, TMSB4X, TMX4, TNFAIP3, TNFRSF1B, TPM3, TPR, TRA2B, TRAF3IP3, TRDMT1, TRIM22, TSPYL2, TTC39C, TUBA4A, TXNIP, U2SURP, UBE2D2, UBE2D3, UBXN4, UCP2, UGP2, URI1, USP16, WAC, WAS, WDR1, WNK1, XCL2, YME1L1, YPEL5, YTHDC1, YWHAB, YWHAZ, ZC3HAV1, ZFP36L2, ZNF207, ZNF644

Column: Table_2.xlsx-Endothelial_cells-gene
Caption: cells following canonical cell markers (19) ( Figures 2B–D ; Supplementary Figure 1C ; **Supplementary Table S2**)  Click here for additional data file
Genes (414): ABCB1, ABLIM1, ACKR1, ACVRL1, ADAM15, ADAMTS5, ADAR, ADCY4, ADGRF5, ADGRL4, AFDN, AFF1, AHNAK, AHR, ANGPT2, ANKRD29, AP1S2, AP2S1, APPL1, AQP1, ARHGAP29, ARHGEF12, ARL2BP, ARL4A, ARL6IP1, ARRDC3, ASAP1, ATN1, ATP1B3, BAZ2B, BCL10, BMPR2, BNIP2, BORCS7, C1orf115, C5orf24, CALCOCO2, CALCRL, CAMLG, CAPNS1, CAPZA2, CARD8, CAVIN2, CCDC50, CCL14, CD109, CD320, CD34, CD40, CD93, CDC37, CDC42EP3, CDH5, CEP68, CFAP36, CFI, CLDN5, CLEC14A, CLIC4, CLU, CMIP, COL15A1, COL4A1, COL4A2, COX17, CPNE8, CRBN, CREBRF, CRIP2, CRYBG3, CSGALNACT1, CTBP2, CTDSP2, CTNNA1, CTNNAL1, CTNNB1, CTNND1, CTSA, CTSL, CTTNBP2NL, CYTL1, CYYR1, DAB2, DEPP1, DIPK2B, DNAJB4, DNAJC15, DNAJC8, DOCK9, DPYSL2, DUSP23, DUSP6, DYNC1LI2, EBF1, ECE1, ECSCR, EDN1, EEF2, EFNA1, EFNB2, EGFL7, EGLN1, EHD4, EIF3D, EIF3G, EIF3I, EIF4B, ELF2, ELK3, EMCN, EMP1, ENG, ENPP2, ENTPD1, ENY2, ERAP2, ERG, ESAM, FAM107A, FAM110D, FAM13C, FAM167B, FAM241A, FAM43A, FDPS, FGD5, FKBP9, FLI1, FLNB, FLOT1, FLT1, FOXC1, FOXO1, FOXP1, FRYL, FUNDC2, GARRE1, GAS6, GASK1B, GBP2, GBP4, GIMAP6, GIMAP8, GNAQ, GNB1, GNG12, GNS, GRN, GUK1, HDAC7, HDGFL3, HEBP1, HEG1, HIPK3, HLA-DMB, HLA-DQA2, HLA-DRA, HOXD8, HSD17B11, HSD17B12, HSPG2, HYAL2, ICA1, ICAM1, ICAM2, IFI27, IFI6, IFNGR1, IL1R1, IL33, IL3RA, ITGA5, ITGA6, ITGB4, ITPRID2, JAM2, KANK3, KCTD12, KDR, KLF4, KTN1, LAMA5, LAMC1, LAP3, LARS1, LDB2, LEPR, LIFR, LIMCH1, LIMS2, LIPA, LMCD1, LMO2, LPAR6, LPCAT2, LRATD2, LRP10, LSM2, LTBR, LUZP1, LXN, LY6E, LYRM1, MAGI1, MALL, MAP3K11, MAPK3, MAST4, MATN2, MCFD2, MCTP1, MDK, MECOM, MEIS2, MEOX1, MGAT1, MMRN1, MMRN2, MRPL17, MRTFB, MT-ND1, MTIF3, MTUS1, MVP, MYC, MYCT1, MYO1C, NAA10, NACA, NASP, NBDY, NCKAP1, NCOA7, NDRG1, NECTIN2, NEDD9, NET1, NEURL1B, NFAT5, NHERF2, NNMT, NOSIP, NOSTRIN, NOTCH4, NPDC1, NQO1, NRN1, NRP1, NSRP1, NUAK1, NUCB1, NUDT14, NUMA1, OLFM1, OPTN, OS9, PALMD, PARP14, PCBP1, PCDH17, PCMTD1, PDE2A, PDLIM5, PEA15, PECAM1, PEF1, PFDN1, PHACTR2, PHACTR4, PHKB, PIK3C2A, PIK3R3, PIM3, PITPNB, PKP4, PLAAT3, PLEC, PLK2, PLSCR1, PLSCR4, PLVAP, PLXND1, PML, PODXL, POLE4, POLK, POSTN, PPFIBP1, PPP2R2A, PPP3CA, PRCP, PRDX4, PREX2, PRMT1, PRPSAP1, PRSS23, PRXL2A, PSMA3, PSMA7, PTPN12, PTPRB, PTPRM, PTTG1IP, PUM1, PXN, PYURF, QKI, RAB5C, RAD23A, RAI14, RALB, RALGAPA2, RAMP2, RAMP3, RAPGEF3, RASA4, RASIP1, RBM17, RBM8A, RBMS1, RBMS2, RBP7, REV3L, RNASE1, ROBO4, RPS23, RTF2, S100A16, S1PR1, SASH1, SDCBP, SEC14L1, SEC61B, SELP, SEPTIN10, SERBP1, SGK1, SH3BP5, SHANK3, SHC1, SHE, SKAP2, SLC39A1, SLC3A2, SLC44A2, SLCO2A1, SMAD1, SNRK, SNTB2, SOCS2, SORBS2, SOX17, SOX18, SPAG9, ST6GAL1, STING1, STMN1, SULF2, SUN1, SWAP70, TAGLN2, TBC1D15, TCIM, TEK, TFPI, TGFBR2, TGFBR3, THBD, THSD7A, TIE1, TJP1, TM4SF1, TM4SF18, TMEM109, TMEM179B, TMEM204, TMEM245, TMEM255B, TMEM273, TMEM43, TMEM88, TNFRSF1A, TNS2, TNXB, TPD52L1, TPRKB, TPST2, TRIM56, TSHZ2, TSNAX, TSPAN14, TSPAN4, TSPAN7, TUBB1, TUBB6, TXNDC12, UACA, UBXN1, UPP1, VAMP3, VAT1, VGLL4, VSIR, VWA1, VWF, WARS1, WWTR1, XAF1, XRN2, ZCCHC13, ZEB1, ZNF22, ZNF385D, ZNF521

Column: Table_4.xlsx-Table_S4_Differentially_expres-Table_S4_Differentially_expressed_genes_of_PIGR_epithelial_cells_compared_with_epithelial_cells
Caption: expression levels of immunoglobulin-related genes, such as IGLC2, IGKC, IGHA2, JCHAIN, PIGR, etc. ( **Supplementary Table S4**)  Click here for additional data file
Genes (995): AAK1, AAMDC, ABHD14B, ABHD5, ACAA1, ACP3, ACTB, ACTG1, ACTR3, ADAMTS1, ADD3, ADGRF1, ADH5, ADI1, ADIRF, AFMID, AGR2, AGR3, AGTRAP, AHR, AIG1, AKAP9, AKR1C2, AKR1C3, ALCAM, ALDH2, ALDH7A1, ANG, ANXA1, ANXA2, ANXA4, ANXA5, APEX1, APP, APRT, AQP3, ARF5, ARFGAP3, ARFGEF3, ARHGAP6, ARID1B, ARID5B, ARL4C, ARL4D, ARL6IP1, ARL6IP5, ARPC1B, ARPC2, ARPC3, ARPC5, ASRGL1, ASS1, ATF3, ATP1A1, ATP1B1, ATP1B3, ATP2B1, ATP5F1B, ATP5F1C, ATP5F1E, ATP5MC1, ATP5MC3, ATP5ME, ATP5MG, ATP5MK, ATP5PB, ATP5PF, ATP6V1D, ATP6V1F, ATP6V1G1, AZGP1, B2M, BACE2, BAG1, BAMBI, BAZ2B, BBLN, BCAM, BCAP29, BCAT2, BCL2, BEX3, BHLHE40, BHLHE41, BLCAP, BLOC1S1, BMP2, BOLA3, BRD2, BRI3, BRK1, BST2, BTBD16, BTF3, BTG2, BZW1, BZW2, C11orf96, C12orf75, C1QBP, C1orf56, CAB39L, CACYBP, CALM1, CALM2, CALR, CAMTA1, CAP1, CAPG, CAPN1, CAPNS1, CAPNS2, CAPS, CAPZA2, CAST, CAT, CAV1, CAV2, CBR1, CBX3, CBX4, CCDC186, CCL15, CCL28, CCND1, CCNI, CCT2, CCT3, CCT4, CCT5, CCT6A, CCT7, CCT8, CD164, CD24, CD44, CD47, CD55, CD59, CD74, CD82, CD9, CDC42, CDK2AP1, CDKN1A, CEBPA, CFB, CFD, CFL1, CFLAR, CFTR, CHCHD10, CHCHD5, CHD2, CHMP3, CHMP4B, CHMP5, CHPT1, CIB1, CITED2, CKB, CLCA4, CLDN3, CLDN7, CLEC3A, CLMB, CLU, CMPK1, CMTM6, CMTM8, CNFN, COA3, COL9A2, COMMD7, COMT, COPS9, COX20, COX4I1, COX5A, COX6B1, COX7A2, COX7B, COX7C, COXFA4L3, CP, CPA6, CPD, CRABP2, CRACR2B, CREB3L1, CREG1, CRIP2, CROT, CRTAC1, CRYM, CST3, CSTA, CSTB, CTNNB1, CTSB, CTSD, CTSH, CTSL, CTSS, CXADR, CXCL1, CXCL17, CXCL2, CXCL3, CXXC5, CYB5A, CYB5R3, CYBA, CYCS, CYP3A5, CYP4B1, CYSTM1, DBI, DCXR, DDIT3, DDIT4, DDR1, DDT, DDX17, DDX21, DDX5, DEFB1, DEGS2, DEPP1, DEPTOR, DHRS2, DKK1, DMAC1, DMKN, DNAJA1, DNAJB6, DNAJC8, DRAP1, DSG2, DST, DSTN, DUSP2, DUSP4, DUT, DYNC1I2, DYNLL1, EBNA1BP2, ECE1, ECHDC1, EEF1B2, EGLN3, EGR1, EHF, EID1, EIF1B, EIF2S2, EIF3A, EIF3E, EIF3I, EIF3J, EIF3K, EIF3M, EIF4A1, EIF4A3, EIF5, EIF6, ELAPOR1, ELL2, ELOC, EMP2, ENAH, ENC1, ENO1, ENSA, ENTPD5, EPCAM, EPHX1, EPS8, ERBB2, ERBB3, ERGIC1, ERN2, ERP29, ETS2, F5, FABP4, FABP5, FAM114A1, FAM162A, FAM177A1, FAM3B, FAM3D, FBLN1, FCGBP, FCGRT, FHL2, FKBP11, FKBP1A, FKBP2, FKBP4, FMO5, FOS, FOXA1, FOXP1, FOXQ1, FTH1, FXR1, FXYD3, G0S2, GADD45A, GADD45B, GADD45G, GALNT1, GALNT3, GALNT7, GAPDH, GATA3, GBP3, GCC2, GCHFR, GCLC, GDF15, GFUS, GGCT, GIPC1, GLRX, GLRX3, GLUL, GNAI2, GNAS, GNPTAB, GOLGA4, GOLGB1, GOLM1, GOLM2, GPR15LG, GPR160, GPX2, GPX4, GSTA1, GSTM3, GTF2B, GTF2H5, H2AC6, H2AX, H2AZ1, H4C3, HADHA, HADHB, HBEGF, HDDC2, HEBP2, HERPUD1, HES1, HES4, HEXIM1, HIBCH, HLA-A, HLA-B, HLA-C, HLA-DMA, HLA-DPA1, HLA-DPB1, HLA-DQB1, HLA-DRA, HLA-DRB1, HLA-E, HMGB1, HMGCS2, HMGN3, HNMT, HNRNPA1, HNRNPA2B1, HNRNPA3, HNRNPAB, HNRNPDL, HNRNPH3, HNRNPM, HOXB13, HPGD, HRAS, HSBP1, HSD17B11, HSD17B4, HSDL2, HSP90AA1, HSP90AB1, HSP90B1, HSPA9, HSPB1, HSPD1, HSPE1, HSPH1, ID2, ID4, IDH1, IDH2, IDI1, IER2, IER5L, IFI16, IGFBP2, IGFBP3, IGFBP4, IGFBP5, IGFBP7, IL18, IL1R1, IMPDH2, ING1, INSR, INTS6, IRX3, ISCU, ITGA3, ITGA6, ITGB1, ITGB4, ITM2B, ITPR2, JCHAIN, JPT1, JTB, JUN, JUNB, KGD4, KIAA1217, KLF2, KLF6, KLK11, KRT10, KRT13, KRT15, KRT17, KRT19, KRT5, KRT7, KRT8, KRTCAP2, KRTCAP3, KTN1, LAD1, LAMB3, LAMP2, LCN2, LDHA, LDHB, LEFTY1, LEPROT, LGALS1, LGALS3BP, LIMCH1, LIMS1, LIPH, LMAN1, LMNA, LMO4, LRRC26, LRRC75A, LSM3, LSM6, LTN1, LXN, LY6E, LYPLA1, LYZ, MACROH2A1, MAFB, MAPK3, MARCKS, MARCKSL1, MBD2, MBOAT7, MCL1, MDH2, MDK, MDM2, MEIS2, MGLL, MGMT, MGP, MGST1, MGST3, MIA3, MICOS10, MID1IP1, MIF, MLEC, MLPH, MMP7, MPC2, MPZL2, MRPL15, MRPL18, MRPL33, MRPL52, MRPS26, MRPS33, MRPS34, MT-ATP6, MT-CO1, MT-CO2, MT-CO3, MT-CYB, MT-ND1, MT-ND2, MT-ND3, MT-ND4, MT-ND4L, MT-ND5, MT-ND6, MT1E, MT2A, MTCH1, MTPN, MTUS1, MTX2, MUC1, MUC4, MYDGF, MYL12A, MYL12B, MYL6, MYL9, MYOF, N4BP2L2, NAMPT, NANS, NAP1L1, NAP1L4, NARS1, NCOA1, NDFIP2, NDUFA1, NDUFA10, NDUFA7, NDUFAB1, NDUFAF8, NDUFB3, NDUFB4, NDUFB5, NDUFS5, NDUFV3, NEDD4L, NEU1, NFATC3, NFE2L2, NFIA, NFIB, NFKBIA, NHERF1, NHERF2, NIFK, NME1, NMRK1, NMT1, NONO, NOP10, NOP56, NOTCH2, NPDC1, NPM1, NR2F2, NR4A1, NR4A2, NSD3, NT5E, NTAN1, NUCB2, NUCLEOLIN, NUDC, NUFIP2, NUMA1, OCIAD2, ODC1, ODF2L, OLA1, OLFM4, OSTF1, OVOL1, PA2G4, PABPC4, PARK7, PATJ, PCBD1, PCDH7, PCNP, PCP4L1, PDAP1, PDCD4, PDCD5, PDE4D, PDIA3, PDIA4, PDLIM1, PDLIM4, PDZK1IP1, PEA15, PERP, PFDN2, PFDN4, PFN1, PGAM1, PGK1, PGRMC1, PHKG1, PHLDA1, PHLDA2, PHPT1, PIGR, PIGT, PIM1, PLAAT3, PLAAT4, PLAT, PLIN2, PLK2, PLP2, PLPP2, PLPP5, PLS3, PMAIP1, PMM1, PMVK, PNPLA2, PNRC1, PNRC2, POLR1D, POLR1H, POLR2A, POMP, PPA1, PPARG, PPDPF, PPIA, PPM1G, PPP1CB, PPP1R12A, PPP1R12B, PPP1R14B, PPP1R15A, PPP1R15B, PPP1R16A, PPP1R1B, PPP3CA, PRDM2, PRDX1, PRDX2, PRDX5, PRDX6, PRKDC, PROM1, PRSS23, PRSS8, PRXL2A, PSAP, PSCA, PSMA4, PSMA7, PSMB5, PSMB8, PSMB9, PTGES3, PTGR1, PTMA, PTPRK, PTRHD1, PYCARD, PYGL, RAB14, RAB1A, RAB5IF, RABAC1, RAC1, RAMP1, RAN, RANBP1, RAP1B, RARRES1, RASSF6, RBM3, RBM39, RBM47, RBMX, RBPJ, RCN1, RCN2, RDX, REL, RERE, REXO2, RGCC, RGS16, RHEB, RHOA, RHOB, RHOC, RHOV, RNH1, ROBO1, ROMO1, RPL10A, RPL12, RPL13A, RPL17, RPL21, RPL22, RPL22L1, RPL23, RPL23A, RPL24, RPL26, RPL27, RPL27A, RPL28, RPL3, RPL30, RPL31, RPL34, RPL36A, RPL37, RPL37A, RPL38, RPL39, RPL5, RPL6, RPL7, RPL7A, RPL8, RPL9, RPLP0, RPLP1, RPLP2, RPS10, RPS11, RPS13, RPS16, RPS17, RPS2, RPS20, RPS25, RPS26, RPS27, RPS27A, RPS27L, RPS28, RPS29, RPS4Y1, RPS6, RPS7, RPS8, RPS9, RRBP1, RSRP1, RTN3, RTN4, S100A10, S100A11, S100A13, S100A16, S100A2, S100A4, S100A6, S100P, SAA1, SAP18, SAT1, SBDS, SCAND1, SCCPDH, SCGB1A1, SCGB2A1, SCGB3A1, SCNN1A, SCPEP1, SCUBE2, SDC1, SDC4, SDHD, SEC11C, SEC61A1, SEC62, SELENBP1, SELENOM, SELENOP, SELENOW, SEM1, SEMA3C, SERBP1, SERINC5, SERP1, SERPINB1, SERPINB11, SERPINB6, SERPING1, SERTAD1, SET, SFN, SGK1, SH3BGRL2, SH3BGRL3, SH3YL1, SHH, SHISA5, SHROOM3, SIL1, SLC14A1, SLC1A5, SLC20A1, SLC25A3, SLC25A4, SLC25A5, SLC25A6, SLC26A4, SLC38A2, SLC39A6, SLC39A7, SLC40A1, SLC44A4, SLFN5, SLIRP, SLPI, SMCO4, SMIM14, SMIM30, SNCG, SNRPD1, SNRPD2, SNRPE, SNRPF, SNRPG, SNX3, SNX6, SOCS1, SOCS3, SORBS2, SORD, SOWAHC, SOX4, SOX9, SPAG16, SPATS2L, SPINK1, SPINT1, SPINT2, SPTSSA, SPTSSB, SRD5A2, SRD5A3, SRSF3, SRSF9, SSB, SSBP1, SSBP3, SSR4, ST13, ST14, ST3GAL5, STARD10, STEAP1, STEAP2, STMN1, STT3B, SULT2B1, SUMO2, SYNCRIP, SYNE2, SYNGR2, SYT8, SYTL1, TAF15, TAGLN2, TAPBP, TAX1BP3, TBCA, TC2N, TCEA3, TCIM, TCP1, TECR, TESC, TFF1, THBS1, TIMM10, TIMM13, TIMP1, TIMP3, TINAGL1, TIPARP, TKT, TM9SF3, TMA7, TMC5, TMEM134, TMEM205, TMEM230, TMEM238, TMEM45B, TMEM54, TMEM59, TMEM63A, TMEM87A, TMEM98, TMPRSS11E, TMPRSS2, TMT1A, TNFAIP2, TNFAIP3, TNFRSF12A, TNFSF10, TOB1, TOMM20, TPD52, TPM3, TPM4, TRA2B, TRAPPC1, TRIM29, TRIM8, TRMT112, TSC22D3, TSC22D4, TSPAN1, TSPAN13, TSPAN3, TSPAN6, TSPAN8, TSPO, TSTD1, TTC3, TTLL7, TUBA1B, TUBA1C, TUBA4A, TUBB, TUBB2A, TUBB4B, TXN, TXNDC17, TXNIP, UAP1, UBA52, UBC, UBE2E3, UBE2I, UBE2L6, UBE2M, UBE2N, UBE2S, UGDH, UGT2B15, UPK1A, UPK1B, UPK3A, UQCC2, UQCC5, UQCR10, UQCR11, UQCRB, UQCRC2, UQCRH, UQCRQ, URI1, USP54, VDAC1, VDAC2, VEGFA, VIM, VMP1, VPS35, VPS36, VTI1B, WFDC2, WNT5A, WNT5B, XAB2, XBP1, XRCC5, YBX1, YBX3, YPEL3, YTHDC1, YTHDF2, YWHAB, YWHAG, ZBTB20, ZFP36, ZFP36L1, ZFP36L2, ZG16B, ZKSCAN1, ZNF217, ZNF385B, ZNF503, ZNF704

Column: Table_3.xlsx-KRT13_epthelial_cell-gene
Caption: named each according to the most significantly expressed genes ( Figures 3A, B ; **Supplementary Table S3**)  Click here for additional data file
Genes (369): ACADVL, ACTB, ACTG1, ADH5, ADIRF, AKR1C2, AKR1C3, ANXA1, ANXA2, ANXA4, APEX1, APRT, ARF4, ARHGDIB, ARL6IP1, ARL6IP5, ARPC2, ATF3, ATP5F1B, ATP5F1C, ATP5F1E, ATP5IF1, ATP5MC1, ATP5MC3, ATP5ME, ATP5MF, ATP5MG, ATP5MJ, ATP5MK, ATP5PB, ATP5PD, ATP5PF, ATP6V1F, ATP6V1G1, BBLN, BEX3, BRD2, BRK1, BTF3, BZW1, C1QBP, CAPG, CAPNS1, CAPS, CAST, CBX3, CCT3, CCT7, CD59, CD9, CDC42, CDKN1A, CHCHD10, CHMP3, CHMP5, CITED2, CLIC1, CLTA, CLU, COPS9, COX4I1, COX5A, COX5B, COX6B1, COX7A2, COX7C, COX8A, COXFA4, CSTB, CTSD, CTSH, CYB5A, CYC1, CYCS, CYP4B1, CYSTM1, DDIT3, DDT, DHRS2, DMKN, DNAJB6, DUSP2, DUT, DYNLL1, ECHS1, EEF1B2, EFHD2, EGR1, EIF2S2, EIF3I, EIF3K, EIF3M, EIF4A3, EIF5A, EIF6, ELOC, EMP2, ENO1, ENSA, ERH, FABP4, FABP5, FBP1, FKBP1A, FTH1, FXR1, FXYD3, GABARAP, GADD45A, GADD45B, GADD45G, GAPDH, GATA3, GNAS, GNG5, GPX2, GPX4, GSTP1, GTF2H5, H2AZ1, HACD3, HADHB, HES1, HES4, HEXIM1, HMGN1, HMGN3, HNRNPA1, HNRNPA3, HNRNPAB, HNRNPF, HNRNPM, HPGD, HSBP1, HSP90AA1, HSP90AB1, HSPA9, HSPB1, HSPD1, HSPE1, IER3, IER5L, IGFBP2, IMPDH2, ISCU, ITM2C, JUNB, KGD4, KLF6, KRT10, KRT13, KRT17, KRT18, KRT19, KRT7, KRT8, KRTCAP2, LDHA, LDHB, LMNA, LSM3, LSM4, LSM7, MACROH2A1, MAOA, MAP1LC3B, MDH1, MDH2, MGMT, MGST1, MGST2, MGST3, MICOS10, MIF, MPC2, MPZL2, MRPL18, MRPL33, MRPL51, MRPL52, MRPS26, MRPS34, MTCH1, MYL12B, MYL6, NDUFA10, NDUFA13, NDUFA2, NDUFA3, NDUFAB1, NDUFB1, NDUFB2, NDUFB3, NDUFB4, NDUFB5, NDUFB6, NDUFC1, NDUFS5, NDUFS6, NFE2L2, NFKBIA, NHP2, NOP10, NPM1, NUDC, OCIAD2, PA2G4, PARK7, PDAP1, PDCD5, PDLIM1, PEBP1, PERP, PET100, PGK1, PGRMC1, PHB1, PHLDA2, PLP2, PMAIP1, POLR1D, POLR2L, POMP, PPA1, PPDPF, PPIA, PPP1R14B, PPP1R15A, PRDX1, PRDX2, PRDX5, PRDX6, PRXL2A, PSCA, PSMA2, PSMA4, PSMA7, PSMB5, PSMB6, PTGES3, PTGR1, PTP4A2, RAB11A, RAB25, RAC1, RANBP1, RAP1B, RBM3, RBX1, RER1, RHOB, RNH1, RPL10A, RPL13A, RPL17, RPL21, RPL22, RPL22L1, RPL23, RPL23A, RPL24, RPL26, RPL27, RPL27A, RPL28, RPL3, RPL30, RPL31, RPL36A, RPL37, RPL37A, RPL38, RPL39, RPL41, RPL6, RPL7, RPL7A, RPL9, RPLP0, RPLP2, RPS10, RPS11, RPS13, RPS16, RPS17, RPS2, RPS20, RPS25, RPS26, RPS27, RPS28, RPS29, RPS6, RTN4, S100A10, S100A11, S100A2, S100A4, S100A6, S100P, SAP18, SCP2, SDHD, SELENOH, SELENOW, SEM1, SERBP1, SET, SF3B6, SH3BGRL3, SH3YL1, SLC25A5, SLIRP, SMIM22, SNCG, SNRPD1, SNRPD2, SNRPE, SNRPF, SNRPG, SNX3, SOD1, SPATS2L, SPINK1, SRI, SRP9, SRSF9, SSB, SSBP1, ST13, SUMO2, SYT8, TAGLN2, TAX1BP3, TIMM13, TKT, TMA7, TMEM230, TMSB10, TMT1A, TOB1, TOMM20, TPM3, TPM4, TRAPPC1, TSPO, TUBA1B, TUBA4A, TUBB4B, TXN, TXNDC17, UBA52, UBC, UBE2I, UPK1A, UQCR10, UQCR11, UQCRB, UQCRFS1, UQCRQ, VAMP8, VDAC1, VDAC2, VPS29, VSIG2, XRCC5, YBX1, YWHAB, YWHAE
